Gene lists read by software from the paper's tables and supplementary files (Rummagene). Names were converted to human gene symbols, whatever the organism studied; row order is not kept.

Genes (610): A4GALT, AADAT, AANAT, AASS, ABAT, ABCG5, ABCG8, ABHD12, ABHD2, ABHD3, ABHD4, ABHD6, ACAA2, ACAD10, ACAD9, ACADL, ACADM, ACADSB, ACAT2, ACBD5, ACER2, ACHE, ACLY, ACMSD, ACOT12, ACOT8, ACOX2, ACP3, ACSBG1, ACSM1, ACSS1, ACYP2, ADAM9, ADAMTSL4, ADAT2, ADGRF5, ADM, ADORA2B, AGBL3, AGBL5, AGMAT, AGMO, AGPAT1, AHCY, AHR, AKR1B1, ALAD, ALDH3A2, ALDH7A1, ALOX12, ALPL, AMFR, ANGPTL8, ANKRD23, ANTXR1, AOPEP, APEH, APIP, APOA5, APOC2, APOM, AQP9, AREG, ARG1, ARID4A, ARID4B, ARRB1, ART3, ART4, ASGR2, ASPDH, ASRGL1, ASS1, ATG14, AVPR1A, B3GNT5, B4GALT4, B4GALT5, B4GAT1, BAK1, BCAT2, BCL10, BCL2L1, BCL2L11, BCL2L13, BDH1, BDH2, BFAR, BID, BMPR1A, BMPR2, BMX, BPNT2, BRMS1, BSCL2, BST1, C1GALT1, C1GALT1C1, C1QTNF3, C3, CA2, CAMKMT, CARNMT1, CCNC, CD38, CD9, CD93, CDIPT, CEMIP2, CES1, CFLAR, CHKA, CHPT1, CHST15, CHUK, CLN8, CLPX, CMPK2, CNDP2, CNOT7, COP1, COQ6, CPA5, CPM, CPT1C, CPT2, CPTP, CRAT, CREM, CROT, CRTAP, CRYL1, CSGALNACT2, CTSC, CUL3, DCTPP1, DCXR, DDAH1, DDHD2, DDIT4, DECR1, DECR2, DEGS1, DGAT1, DGAT2, DHCR24, DHCR7, DHTKD1, DIO3, DKK3, DLAT, DMGDH, DNAJC15, DNPEP, DPY19L2, DPY19L3, DPY19L4, DSE, DTD1, DTYMK, ECHDC1, ECHS1, ECI1, ECSCR, EDN2, EGLN1, EGLN3, EHHADH, EHMT2, EIF2AK3, ELOVL3, ELOVL5, ELOVL6, ENHO, ENPEP, ENPP1, ENPP3, ENTPD5, ENTPD8, EOGT, EPHX1, ERLIN1, ERP44, ERRFI1, ETNK1, ETNPPL, EXT2, EZH2, F2, F2R, FABP4, FADS1, FADS2, FAR1, FAR2, FARSA, FBLN1, FBXO22, FBXW7, FGF23, FGFR4, FGL1, FGL2, FITM1, FLAD1, FMC1, FNIP1, FPGS, FUCA2, FUT8, G6PC1, GALC, GALNT11, GAS6, GCKR, GCLC, GCLM, GDF2, GDPD3, GGCT, GGH, GGT5, GK5, GLA, GLB1, GLCE, GMPPA, GNMT, GNS, GOT1, GPCPD1, GPD2, GPIHBP1, GPLD1, GPX7, GRAP, GSR, GSTK1, GSTO2, GXYLT2, H6PD, HAAO, HADHA, HAO1, HAO2, HBEGF, HDAC10, HDAC6, HGF, HIF1A, HLCS, HMGB2, HMGCR, HMGCS1, HMOX1, HNF4A, HNRNPA2B1, HOGA1, HPGD, HPN, HSD11B1, HSD17B13, HSD17B14, HSD3B1, HSPG2, HYAL2, ICAM3, IDH1, IDI1, IDO1, IDS, IER3, IFT57, IGFBP1, IGFBP2, IGFBP3, IGFBP5, IL1R2, IL1RN, IL4I1, IMPA2, INHBA, IPMK, IPPK, IRAK1, ITIH3, ITIH4, ITPK1, IVD, IYD, JAK1, JAK2, KCNN4, KDM1A, KDR, KIT, KLB, KLF4, KLF9, KMT2E, KMT5B, KYAT3, KYNU, LBR, LCK, LCN12, LDAH, LDLRAP1, LIPA, LIPE, LMBRD1, LMTK1, LOX, LPCAT1, LRRK2, LSS, LVRN, LXN, LYVE1, MAMDC2, MANBA, MAP2K4, MAPK13, MBP, MCCC2, MCEE, MDH1, ME2, MEF2A, MET, MFN1, MFSD2B, MGARP, MGAT4A, MGP, MGST3, MLXIPL, MMP14, MMUT, MOCS1, MOGAT2, MOGAT3, MST1, MTAP, MTHFD2L, MTMR9, MVK, MYC, MYLIP, NAGPA, NAMPT, NAPRT, NARS1, NAT8, NCOA3, NEU1, NEU2, NFS1, NMB, NME6, NMNAT3, NNMT, NOS3, NOTUM, NPC2, NQO1, NR1D2, NR1H2, NR2E1, NRBF2, NT5E, NTAN1, NUDT12, NUDT19, OPLAH, OS9, OXSM, P3H2, PADI6, PAFAH2, PAM, PANK4, PAQR7, PAQR8, PAWR, PCNA, PCOLCE, PCOLCE2, PDCD2, PDF, PDGFRA, PDHB, PDHX, PDP1, PDPN, PDSS2, PDXK, PECAM1, PER2, PERP, PEX13, PEX2, PGLYRP2, PGM2, PICALM, PIGW, PIK3C2A, PIP4K2A, PIP4K2B, PIP4P2, PIP5K1A, PIPOX, PITPNC1, PLA2G4A, PLA2G4E, PLA2G6, PLA2G7, PLAT, PLB1, PLD4, PLEK, PLEKHA3, PLIN1, PLIN5, PLPP2, PLPP3, PLPPR1, PM20D1, PM20D2, PMVK, PNPLA2, PNPLA4, PNPLA8, PNPO, POFUT1, POFUT4, POGLUT1, POGLUT2, PON1, PPARG, PPARGC1A, PPAT, PPCDC, PPM1K, PPME1, PPOX, PPP1R3B, PPP1R9B, PPT2, PRDM6, PRNP, PROS1, PRXL2B, PSMD10, PSMD14, PTDSS2, PTGDS, PTGES3, PTK2B, PTPN11, PTTG1IP, QPRT, QRSL1, RCHY1, RECK, RELN, REST, RFT1, RNF114, RNF125, RNF185, RNF19A, RNF19B, RNF34, RNPEP, RNPEPL1, RORA, RPIA, RXYLT1, S100A9, SAMD8, SC5D, SCARB1, SCARF1, SCD, SCLY, SDC1, SDC3, SDF2, SDF2L1, SDR16C5, SDS, SDSL, SEC24A, SELENOI, SELENOM, SELL, SEPSECS, SERPINA5, SERPINB1, SERPINB9, SERPINC1, SERPINE1, SERPINE2, SERPINH1, SETDB1, SGK1, SGMS1, SH3GLB1, SH3PXD2A, SHMT1, SIAE, SIK1, SIRT1, SIRT3, SIRT5, SLA, SLC25A1, SLC25A20, SLC25A21, SLC25A32, SLC27A2, SLC27A4, SLC27A6, SLC2A2, SLC2A3, SLC35A2, SLC44A1, SLC44A2, SLC66A3, SLC6A14, SLC6A3, SLC7A2, SLC7A5, SLCO2A1, SLCO2B1, SMYD1, SMYD3, SOAT1, SOCS3, SOCS4, SOCS5, SOD2, SPARC, SPNS1, SPOCK2, SPP1, SPTLC1, SQLE, SREBF2, ST3GAL2, ST3GAL4, ST3GAL5, ST6GALNAC2, ST6GALNAC6, ST8SIA4, STARD3, STARD4, STARD5, STAT3, STC1, STS, STT3A, STT3B, SUDS3, SYNJ1, SYNJ2, TALDO1, TAT, TCN2, TDO2, TFPI, TG, TGFBR2, THADA, THBD, THNSL2, THRSP, THTPA, TIPARP, TIPE3, TK1, TM7SF2, TMEM165, TMEM86B, TMLHE, TMTC3, TNFAIP3, TNFRSF1A, TNFRSF6B, TNFSF10, TNFSF14, TPK1, TRAK2, TXN2, TXNRD2, UBQLN2, UCK1, UGCG, UPB1, UPP1, UROC1, UROS, VCAM1, VWF, XDH, XIAP, XPNPEP3, YAP1, ZMPSTE24
Column: EVA-17-e13731-s002.xlsx-Table_S9-Table_S9_Summary_of_DMGs_related_to_nutrient_metabolism_in_Aml_vs_Umr_group_and_Afu_vs_Umr_group

Genes (521): AACS, AANAT, AASDHPPT, ABAT, ABCG5, ABCG8, ABHD12, ABHD5, ACAA2, ACAD10, ACAD9, ACADM, ACADS, ACADSB, ACAT1, ACE2, ACER2, ACLY, ACOD1, ACOT12, ACOT8, ACOX2, ACSBG1, ADAM8, ADAM9, ADAMTS12, ADCY4, ADCY9, ADHFE1, AFMID, AGBL2, AGBL5, AGER, AGMAT, AGPAT4, AK7, AKR1B1, ALAD, ALAS2, ALDH9A1, ALG1, ALG12, ALG14, ALG3, AMFR, AMT, ANGPTL3, ANKRD23, AOPEP, APAF1, APOA2, APOA5, APOC1, APOC3, APOC4, ARRB1, ART3, ART4, ASAH1, ASMT, ASPDH, ATG16L1, ATG4A, ATG4D, AUH, AVPR1A, AZIN2, B3GALNT1, B3GALT4, B3GNT8, B4GALNT1, B4GALT4, B4GALT5, BAK1, BBOX1, BCAT2, BCL10, BCL2L1, BCL2L11, BCL2L13, BDH1, BDH2, BECN1, BEX3, BFAR, BID, BLVRA, BLVRB, BPNT2, BST1, BST2, C1GALT1, C1GALT1C1, C3, CA14, CA7, CA9, CAMKMT, CD38, CD9, CDA, CDKN1A, CDKN2D, CES1, CFLAR, CH25H, CHKA, CHST11, CHST15, CLIP3, CLN8, CLPX, CMAS, CNDP2, COASY, COMMD1, COQ6, CPA5, CPQ, CPT1C, CRADD, CRAT, CROT, CRP, CRYL1, CSGALNACT2, CTNS, CTSA, CTSC, CTSZ, DAGLB, DBI, DCTPP1, DCXR, DDAH2, DDC, DDIT4, DDO, DECR1, DECR2, DEGS1, DERL1, DGKA, DGKQ, DGLUCY, DHCR7, DIABLO, DNPEP, DPEP1, DPP3, DPY19L3, DPY19L4, DSE, DUSP12, ECHDC1, EDN2, EGFLAM, EHMT2, EIF2AK2, EIF2AK3, EIF2B1, ELOVL5, ELOVL6, ENPEP, ENPP3, ENTPD5, ENTPD6, ENTPD8, EOGT, EPHX1, EPM2A, ERLIN2, ERP44, ETNPPL, EZH1, F11, F2R, FADD, FADS3, FAHD1, FAP, FAR1, FASN, FBXO22, FDXR, FGFR4, FGL1, FGL2, FLAD1, FLOT2, FNIP1, FPGS, FTCD, G6PC1, GALC, GALNT11, GATM, GBA2, GCKR, GCLC, GDPD3, GDPGP1, GGCX, GGT5, GHR, GLB1, GLDC, GLO1, GLUD1, GLYCTK, GMPPA, GNPAT, GNPNAT1, GNPTAB, GNS, GOLGA7B, GOT2, GPAA1, GPAT2, GPD1, GPD1L, GPIHBP1, GRAMD4, GRHPR, GSTK1, GSTO1, GSTO2, GXYLT1, GXYLT2, HAAO, HADH, HADHA, HDC, HEXD, HGD, HGF, HIF1A, HILPDA, HK3, HLCS, HMGCR, HMGCS1, HMOX2, HNF4A, HPGDS, HPN, HS2ST1, HSD11B2, HSD17B2, HSD17B7, HSD17B8, HYKK, IDS, IER3, IFI6, IFT57, IGFBP3, IGFBP5, IL1R1, IMPA2, IMPACT, IST1, ITIH4, IVD, KHK, KIT, KLF4, KLKB1, KMT2E, KMT5B, KYNU, LBR, LCN2, LEPR, LHB, LIPA, LIPE, LMBRD1, LRRK2, LSS, LTA4H, LVRN, MAN2B1, MAOA, MBOAT7, MCCC2, MECR, MGAT4A, MGLL, MGST2, MINDY4, MIOS, MLXIPL, MLYCD, MMP14, MMUT, MOCS1, MOGAT2, MOGAT3, MPPE1, MTAP, MTFMT, MTHFR, MUC13, MVK, MYC, MYD88, MYLIP, NAGA, NAMPT, NAPRT, NCEH1, NEU2, NFS1, NLRP3, NMNAT1, NMNAT3, NNMT, NOD1, NOTUM, NPC1, NPC1L1, NR1H2, NSMCE2, NUDT12, NUS1, OLR1, OPLAH, OS9, OSBPL1A, OSBPL8, P4HA3, PAFAH1B3, PANK4, PCCA, PCOLCE2, PCYT2, PDCD2, PDCD6, PDK1, PDK4, PDPN, PDSS2, PDXK, PECR, PER2, PERP, PGAP1, PGM2, PGM3, PHLDA1, PICALM, PIGB, PIGC, PIGV, PIGW, PIPOX, PLA2G12B, PLA2G4E, PLA2G6, PLAGL2, PLD4, PLEK, PLPP2, PLPP3, PMM2, PMVK, PNPLA2, PNPO, POFUT1, POFUT4, POGLUT1, POGLUT2, POLD1, PORCN, PPAT, PPCDC, PPP1R3B, PPT2, PRODH2, PROS1, PRXL2B, PSMA3, PSMD10, PSMD14, PTGDS, PTGES2, PTGIS, PTGR1, PTK2B, QDPR, RCHY1, RDH14, RENBP, RNF114, RNF152, RNF185, RNF19A, RNF34, RNF7, RNPEP, RNPEPL1, RORA, RORC, RXYLT1, S100A9, S100B, SCAP, SCLY, SDR16C5, SEL1L, SELENBP1, SELL, SERPINA5, SERPINA6, SERPINB1, SERPINB9, SERPINC1, SERPINE1, SERPINE2, SERPINH1, SETDB1, SGMS1, SH3PXD2A, SHMT1, SIK1, SLC10A1, SLC13A2, SLC13A5, SLC16A10, SLC16A12, SLC16A7, SLC17A5, SLC22A7, SLC22A8, SLC25A1, SLC25A18, SLC25A19, SLC25A21, SLC25A32, SLC26A2, SLC26A3, SLC26A4, SLC26A5, SLC26A6, SLC26A8, SLC27A2, SLC27A4, SLC27A5, SLC27A6, SLC2A3, SLC35B4, SLC36A4, SLC38A1, SLC38A10, SLC38A2, SLC3A2, SLC5A6, SLC66A3, SLC6A7, SLC7A1, SLC7A2, SLC7A5, SLC7A8, SLC7A9, SLC9A1, SMO, SOAT1, SOAT2, SOCS5, SORBS1, SPHK1, SPOCK2, SQLE, SREBF2, ST3GAL1, ST3GAL2, ST6GAL1, ST6GALNAC6, ST8SIA4, STAT3, STS, STT3A, STT3B, SUOX, SYNJ2, TCN2, TDO2, TET3, TFPI, TH, THTPA, TIGAR, TK1, TMEM135, TMEM165, TMEM67, TMEM86B, TMEM97, TNFAIP3, TNFRSF1B, TNFSF10, TPK1, TRAK2, TRIB2, TST, TYMS, UAP1, UBQLN2, UCK1, UGCG, UROD, VIL1, VWF, WDR24, WDR35, XIAP, ZC3H12A, ZDHHC1, ZDHHC16, ZMPSTE24
Column: EVA-17-e13731-s002.xlsx-Table_S9-Unnamed_1

Genes (274): AADAT, ABCC4, ABHD13, ABHD3, ABHD4, ACAD9, ACADL, ACADM, ACAT2, ACHE, ACLY, ACOT12, ACSS1, ACTR10, ACYP2, ADAM9, AGBL5, AGPAT1, AHCY, AHR, ALAD, ALDH7A1, ALG1, AMZ1, ANO6, AOPEP, APBB3, APOM, ARRB1, ARSK, ASGR2, ASIP, ASS1, ATG12, ATG4A, ATG5, ATP13A1, ATP1B1, ATP6V1C1, B4GALT4, BBS4, BCL2L13, BID, BLVRB, BPNT2, BRAT1, CA2, CARNMT1, CARS2, CASK, CAST, CCAR2, CD274, CD38, CDC50A, CDK20, CDKN1A, CEMIP2, CES1, CHST15, CHUK, CLCN6, CLN8, COL6A2, COP1, CPM, CPT2, CPTP, CREB3L3, CROT, CRTAP, CRYZ, CSGALNACT2, CTSB, CTSC, DAB2, DDAH1, DDIT4, DECR1, DECR2, DGAT2, DHCR24, DHRS4, EDN2, ELOVL6, ERRFI1, EXO5, EXOSC9, EXT2, F2R, FADS1, FAHD1, FARS2, FFAR4, FN3K, FNDC3B, FNIP1, FUT8, GABBR1, GCH1, GCKR, GCLM, GDF9, GGA3, GGT7, GLA, GLCE, GMPPA, GNPTG, GREM1, GSR, GSTK1, HBEGF, HMGCR, HMGCS1, HMOX2, HSD11B1, HSF1, IFNAR1, IFT57, IGFBP1, IGFBP2, IGFBP3, IMPA2, IPPK, IRAK1, ITM2B, JAK1, KHK, KHSRP, KIF18A, LATS1, LIPA, LIPE, LNPEP, LRRK2, LVRN, LXN, MANBA, MAPK7, MAPKAP1, MAT2B, MED24, MEF2A, METAP1, MGST3, MLXIP, MMP14, MRPL12, MRS2, MST1, MTAP, MTCH1, MTHFD2L, MUC13, MYLIP, NAGPA, NAT8, NCOA3, NDUFA6, NEU1, NFS1, NMB, NOCT, NR1H2, NUDT15, NUDT19, OXSM, P3H2, P4HA3, PAFAH2, PAQR7, PAQR9, PARP4, PDCD2, PDE12, PDE1B, PGAP2, PGGHG, PGLYRP2, PHB1, PHKG2, PLEKHA3, PLPPR1, PM20D2, PNPLA4, PNPO, POFUT1, PPIE, PPM1A, PPM1B, PPME1, PPT2, PREP, PRKAG1, PRNP, PROS1, PRPF19, PSMD14, PTPN11, PTTG1IP, QPRT, RAB23, RANGAP1, RCHY1, RCOR1, RECK, REST, RGP1, RIGI, RNF125, RNF146, RNF19A, RTN2, RXYLT1, SAMD8, SARS2, SC5D, SELP, SERPINH1, SETDB1, SH3RF2, SIRT3, SLC13A5, SLC16A10, SLC16A12, SLC1A2, SLC22A8, SLC25A18, SLC2A8, SLC44A1, SLC50A1, SLC7A2, SLC7A5, SOAT1, SOCS4, SOCS5, SPPL2A, SQLE, SREBF2, SRP54, STARD4, STAT3, STS, STT3A, STT3B, SYNJ2, TAS1R3, TEAD1, TGFBR2, THBD, THRSP, TMEM150A, TMEM165, TMLHE, TNFSF10, TOMM40L, TPK1, TRIM21, TRIP10, TRIP4, TWNK, TXN2, UBE2K, UCK1, UPK3B, USP5, VAMP7, VARS2, VEGFB, VIPR1, WDFY2, ZDHHC2, ZDHHC21
Column: EVA-17-e13731-s002.xlsx-Table_S29-Table_S29_Summary_of_nutrient_metabolism-related_genes_with_differential_expression_negatively_associated_with_promoter_differential_methylation

Genes (258): ABHD5, ACAA2, ACAD10, ACAD9, ACLY, ACOT13, ACOT8, ACSBG1, ACVR2A, ADAM19, ADCY4, ADCY9, ADHFE1, ADORA2A, AFMID, AGBL2, AGBL5, AGMAT, AGPAT4, ALAD, ALDH9A1, ALG1, ALG14, ALG6, APBB3, APH1A, APOA5, ARID4B, ARL2, ARSD, ATG4A, ATP13A3, ATP6AP2, ATP6V1C1, ATP6V1G2, AZIN2, B2M, B3GALT4, BBOX1, BBS4, BCAT2, BCL2L1, BLVRB, BRAP, C4BPA, CA2, CA9, CAMKMT, CDA, CDK5, CHUK, CLIP3, CMAS, COASY, COG7, COMMD1, COPS5, COQ6, CPTP, CROT, CRYAB, CSK, CTSC, CYLD, DDB1, DDX54, DEPDC5, DGKA, DHRS4, DIABLO, DNAAF19, DNMT3B, DPP3, EDEM2, EDN2, ELOVL6, ENTPD8, EXOSC10, EXTL1, EZH1, F2R, FAHD1, FARS2, FGL2, FMO5, G6PC3, GALT, GANC, GCH1, GCKR, GDF10, GHR, GLI1, GLO1, GMPPA, GNPAT, GNPNAT1, GNPTAB, GOT2, GPD1, GSTK1, GSTO1, GXYLT1, HBEGF, HDDC3, HMOX2, HSD17B2, HSF1, HSPB1, HTRA2, ICAM1, IFI6, IFNAR1, IFT57, IGFBP1, IGFBP3, IKBKE, IMPA2, IPO13, KCNK5, KMT2E, LEPR, LIPA, LIPE, MAP2K6, MAPK7, MAPKAPK5, MBOAT7, MCCC2, MED24, MED30, MFSD2A, MGARP, MGLL, MIOS, MLXIP, MOGAT3, MRPL52, MRPS5, MSRA, MTAP, MTCH1, MTRF1L, MVK, MYLIP, NDUFB6, NDUFS3, NDUFV3, NFATC3, NFKBIE, NMB, NOD2, NPRL2, NPY, NR1H2, OPLAH, OSBPL1A, PACSIN3, PAN2, PARP4, PDCD2, PDE12, PDGFA, PDGFRB, PDK1, PDPN, PEBP1, PEF1, PENK, PGLYRP2, PHB1, PID1, PIGB, PLD2, PNPO, POFUT1, POFUT4, POLD1, POU2F3, PPIG, PPT2, PRKAG1, PROX1, PRPF19, PSENEN, PSMB10, PSMG1, PTGR2, PTPN11, PTPN23, RAB27B, RAB34, RAD23A, RBP4, RCHY1, RDH5, RFT1, RGS2, RNF139, RNF7, RORC, SACK1D, SACS, SARS2, SDC1, SDHB, SERPINH1, SIRT3, SLC13A5, SLC22A8, SLC25A16, SLC25A25, SLC26A6, SLC27A2, SLC35A2, SNF8, SORT1, SPHK2, SPNS1, SPPL2B, SQLE, SRP54, ST3GAL2, ST8SIA4, STEAP1, STUB1, SUFU, SYAP1, SYNJ2, TBK1, THRSP, TMEM150A, TMEM165, TMEM64, TNFAIP3, TNFRSF9, TNFSF10, TOMM40, TRIB2, TRIM16, TYMS, UFSP2, UPK3B, URI1, USP11, USP43, USP8, VEGFB, VGF, VIL1, VIPAS39, WDFY2, WDR24, WDR59, WDR6, WIPI1, WNT11, ZDHHC16
Column: EVA-17-e13731-s002.xlsx-Table_S29-Unnamed_1

Paper: PMC11183199
